Paper: PMC3990521
Gene lists read by software from the paper's tables and supplementary files (Rummagene). Names were converted to human gene symbols, whatever the organism studied; row order is not kept.

Column: pgen.1004284.s013.docx-0-Name_of_primer_set
Caption: CSB occupancy at these genes. The primers used in RT-qPCR assays are listed in **Table S6**  Primers used in RT-qPCR assays.(DOCX)  Click here for additional data file
Genes (11): WDR74, ACTB, SACM1L, PRMT5, MSANTD3, MAD1L1, ZNF385B, MCPH1, DPP9, ZNF507, NPFFR2

Column: pgen.1004284.s011.xlsx-Table_S4-Table_S4_Lists_of_genes_correlated_in_Tables_5_and_6
Caption: 188 CSB up-regulated genes and 205 down-regulated genes. As shown in Table 5 and **S4**  Lists of genes correlated in Tables 5 and 6.(XLSX)  Click here for additional data file
Genes (26): RDX, LYN, C1S, TARS1, NCK2, NETO2, DUSP6, MELK, BRCA1, ENO1, FKBP4, RFC3, IRS1, TRIM16, CRACD, MCM4, RTN1, RAD21, NUP160, ACYP1, RAE1, RBBP8, OSBPL10, DPYSL3, MSH2, PTGER4

Column: pgen.1004284.s011.xlsx-Table_S4-Unnamed_1
Caption: 188 CSB up-regulated genes and 205 down-regulated genes. As shown in Table 5 and **S4**  Lists of genes correlated in Tables 5 and 6.(XLSX)  Click here for additional data file
Genes (69): THBS1, MSR1, RAB3B, LDB2, SPTBN1, CTSB, DNER, CNTN3, DNAJB4, DHCR24, AK5, PDE1C, MGLL, BLCAP, TPM1, MPZL1, LOXL3, OSBPL3, NTF3, CDH18, NNMT, FLRT2, GALNT2, MAP4K5, ITGBL1, FSTL1, PTGS1, CFL2, GAS6, MATN2, MYO10, COL13A1, ELL2, TPST2, CBLB, RECK, LMO7, PSG5, LAPTM5, FKBP1A, GPI, LTBP2, ITGB5, TGFBR2, CTSK, MET, MAP2K3, SLC8A1, CEMIP, B4GALT1, RRAS2, SPTLC2, BCAT1, DLC1, SLC4A4, PDGFC, WNT5B, PRSS12, TRPC4, CAMK2D, CD59, LMOD1, COL8A1, SPARC, ADAMTSL1, FARP1, ATP8B1, IGFBP7, HIP1

Column: pgen.1004284.s011.xlsx-Table_S4-Unnamed_2
Caption: 188 CSB up-regulated genes and 205 down-regulated genes. As shown in Table 5 and **S4**  Lists of genes correlated in Tables 5 and 6.(XLSX)  Click here for additional data file
Genes (32): NOVA1, EDIL3, ADAMTS12, TINAG, PCDH7, MSR1, FLRT2, BMPER, PCSK5, UGT3A1, CELSR3, ADAM12, FGF12, FRAS1, OSBPL10, TAFA2, ITGA7, PAPPA, FLNB, SLCO1B3, DPYSL3, SLC43A3, LRRC2, SETBP1, CALHM3, ERCC6, ST6GALNAC5, SULT1C2, PXDNL, TMEM71, BTC, XCL2

Column: pgen.1004284.s011.xlsx-Table_S4-Unnamed_3
Caption: 188 CSB up-regulated genes and 205 down-regulated genes. As shown in Table 5 and **S4**  Lists of genes correlated in Tables 5 and 6.(XLSX)  Click here for additional data file
Genes (63): CDKAL1, ZBTB1, CDH4, DAB2IP, CFTR, MYO1D, CYB561, LYN, PLXND1, VIT, IKZF1, NMB, TMEM51, RNF130, PREX1, ABCA4, NPEPL1, NCK2, COL27A1, SSBP3, RNF144A, SHISAL1, HOXA13, ATXN1, KIAA1671, PTPN3, MAP2K6, RUBCN, REEP1, GPR160, OTULINL, PLBD1, EIF4E3, POLR3G, MEIS1, ADGRG1, EPB41L1, MAST3, RCAN3, CRYBG2, KIF16B, SLC39A11, KREMEN1, UGT1A6, SLC47A1, EPAS1, SRC, PKIG, GREM1, ADA, KLHL29, DIP2C, CD163, DIDO1, ADCY9, PRSS3, MVK, CD9, CORO2A, ROR2, GFPT2, IAH1, TSPAN9

Column: pgen.1004284.s011.xlsx-Table_S4-Unnamed_4
Caption: 188 CSB up-regulated genes and 205 down-regulated genes. As shown in Table 5 and **S4**  Lists of genes correlated in Tables 5 and 6.(XLSX)  Click here for additional data file
Genes (47): PLSCR2, ADD2, PARP14, PCDH7, MCC, FBXO36, TGFA, PRSS12, NT5E, RIGI, MAMDC2, TAFA2, PRELID3A, HMGA2, NRP1, IL7R, RASL10B, FLI1, DUSP6, BMPER, SLC7A2, TGM2, CD163L1, CD44, ITGA2, BDNF, CXCR4, KIF16B, IFIT3, ABCA1, PLAUR, ASB1, GNAS, PLAG1, POLR3G, RTN1, CYP1A1, RNF144A, MGST1, TRIM9, EPB41L5, USP18, TMEM182, GNG2, DYRK2, PRRX1, THAP4

Column: pgen.1004284.s011.xlsx-Table_S4-Unnamed_5
Caption: 188 CSB up-regulated genes and 205 down-regulated genes. As shown in Table 5 and **S4**  Lists of genes correlated in Tables 5 and 6.(XLSX)  Click here for additional data file
Genes (81): PXDN, RIMS2, LMO7, TOX, B3GLCT, ITGBL1, SYNPO2, TNS3, SYPL2, ANK1, PRKCH, RAB31, ME3, IGF2BP1, FOXP1, SDK1, SHISAL1, ZCCHC24, ITGB1BP1, DYSF, CGNL1, TSHR, RUNX2, PIK3CD, RAB15, RNF130, SH3PXD2A, SUFU, LMBR1, FOXN3, SYTL2, TRIM16, CREBBP, COL5A1, INPP5A, REEP1, ZNF365, NRXN3, FARP1, BEND6, DOCK2, ZMIZ1, TACC1, CFAP58, C21orf58, ANKRD10, AKAP6, MOXD1, PID1, HOXA13, FGGY, MSI2, LOXL1, KLHL18, TLE4, SLC4A8, TANC2, DIP2C, NRG1, SEMA5A, PLXND1, ZMYM2, NALCN, RAB11FIP1, KLF12, MVK, MET, TNFRSF19, CORO2A, NOX4, ASRGL1, TSHZ3, CADM1, SDC2, ADAMTSL1, MEIS1, RIMKLB, SLC44A1, PKN3, ADAM12, TMEM44

Column: pgen.1004284.s011.xlsx-Table_S4-Unnamed_6
Caption: 188 CSB up-regulated genes and 205 down-regulated genes. As shown in Table 5 and **S4**  Lists of genes correlated in Tables 5 and 6.(XLSX)  Click here for additional data file
Genes (197): FBXW7, ZMYM2, CFAP58, SIX4, SCG5, CREB5, SCARB2, GPC6, ZCCHC7, FRY, NDST4, RPL31, RGPD1, PPIA, RBL1, TBL1XR1, NRXN3, TRIM9, MGA, MAPKAP1, RDH13, TGFBR1, ATL3, RAPGEF2, ITGA2, FLRT2, SEC24D, ST7L, PNPLA3, LNX1, USP25, LEPROT, VPS13B, HTRA3, KLF12, LDB2, ERCC6, BTC, HMGA2, PCSK5, EXOC4, PHLDB2, VAMP1, GNG2, DAPK1, NAV1, SLC25A13, ANKRD10, G2E3, LUZP1, KCNAB1, EPHA3, DNAJC3, ANKRD11, USP53, LIMS1, SERPINB7, PARD3B, SYNJ2BP, RSBN1, MTR, AP4S1, CHD9, CBLB, TAF15, IFIT3, DNAL1, RDH11, PAPPA, FGF12, TTC23L, ATOH8, PDE7B, XRN1, APOLD1, BEND6, GASK1B, POLR3GL, KRCC1, NSMAF, DYRK1A, PGM2L1, ALPK1, ABHD4, MEF2D, CEP295, RASL10B, ZFHX4, GOLIM4, ADAMTS3, STK4, RHOJ, TNRC6B, HEATR5A, ST6GALNAC5, ANKRD30B, LTBP2, ZNF827, FBXW4, PLGLB1, WDHD1, MED6, RBM25, CLSTN3, IMMP2L, USP37, VAT1L, HNRNPH1, FAM24B, IRS1, TBX15, TPM2, ARMC9, GPR158, SEMA5A, POLH, ACVR1, NEK9, C1RL, LRRC2, LEPR, MIB1, AK5, CAMK2D, ISL1, CCDC186, PXDNL, PXDN, ABI3BP, OSBPL10, FAM114A1, CLCN3, SYNGAP1, GULP1, MACROH2A1, FNDC3B, DPYSL3, RGPD5, RARRES1, GRIA4, DDAH1, COG3, SMC1A, TNIP3, RGPD2, SYTL2, ZNF616, PDZK1, GLRB, SETBP1, CLASP1, MAP4K5, NOVA1, PRIM2, WNK1, TXNDC16, ITGB5, ARHGEF40, TAFA2, LMO7, TSPAN2, ZBTB38, PPA2, FRAS1, SYNE2, ADGRV1, DKK2, CSPP1, IGF2BP1, TMEM71, MCC, NPAS3, RPL37, SNX1, ANKRD28, SLCO1B3, NR1D1, MCL1, BSCL2, EDIL3, CASP7, RUNX1T1, NPFFR2, TTC14, DYRK2, TMEM144, CDK6, STK3, CELSR3, PCDH7, CHD2, TMEFF1, ZNF610, PBXIP1, EIF5B, ATRNL1, ADAM12

Column: pgen.1004284.s011.xlsx-Table_S4-Unnamed_7
Caption: 188 CSB up-regulated genes and 205 down-regulated genes. As shown in Table 5 and **S4**  Lists of genes correlated in Tables 5 and 6.(XLSX)  Click here for additional data file
Genes (96): GPR160, KIF16B, TCEA3, CRYBG2, SVIL, CARMIL3, SMARCA4, TTC7A, REEP1, PRAG1, CSE1L, PRKCH, FAM167A, DAB2IP, IGFBP7, MGST1, ETNK2, EPB41L1, ARHGAP4, PDE3A, CD9, IQSEC3, PATL2, ITGBL1, WWC1, COL18A1, PLXND1, SLC47A1, TMEM51, CACNA2D4, COL14A1, MYO1D, ALPL, EYA4, KLHL29, UBE2QL1, STC1, CLMN, CD163, NCK2, RUBCN, CDH4, C3orf18, CHRNB2, NEO1, CORO2A, MAST3, B9D1, RCAN3, PKIG, ABCA4, CDH6, SDK1, VRK3, PTPN3, IAH1, ARHGEF40, UNC80, SLC6A6, KCNJ15, RBM38, OSGEP, TRPV2, KIAA1671, BDH1, LYN, GLDC, CAPN1, ADA, ROR2, AAK1, ADGRG1, COL27A1, CCIN, PTPN1, DIP2C, NPEPL1, ESRRB, SHISAL1, C1S, RNF144A, UBN2, GALNT10, SCN5A, CSPG5, PRSS3, MGLL, CDC42EP3, TXK, PREX1, CAMK2B, RAB6B, POLR3G, RNF130, APOA5, KRT34
